Paper: PMC13744919
Gene lists read by software from the paper's tables and supplementary files (Rummagene). Names were converted to human gene symbols, whatever the organism studied; row order is not kept.

Column: in-26-e42-s001.xls-in-26-e42-s001-Supplementary_Table_1_A_list_of_flow_cytometry_Abs
Genes (11): CCR6, CD19, CD38, CD4, CD69, CXCR3, CXCR5, FAS, ICOS, PTPRC, SDC1
